Gene lists read by software from the paper's tables and supplementary files (Rummagene). Names were converted to human gene symbols, whatever the organism studied; row order is not kept.

Genes (11): ICAM1, COPS5, CD47, POU5F1, SOX9, GLI2, GLI1, SOX2, CD44, KRT8, YWHAE
Column: 43556_2024_242_MOESM1_ESM.docx-0-2_Supplementary_Table_1_Antibodies_used_for_WB_and_IP_assays

Genes (5): ALB, SOX2, KRT8, POU5F1, SOX9
Column: 43556_2024_242_MOESM2_ESM.pdf-1-CD47

Genes (5): CD47, ICAM1, SOX2, POU5F1, SOX9
Column: 43556_2024_242_MOESM2_ESM.pdf-1-Unnamed_0; 43556_2024_242_MOESM2_ESM.pdf-20-CD44

Genes (6): ICAM1, SOX2, CD47, POU5F1, CD44, SOX9
Column: 43556_2024_242_MOESM2_ESM.pdf-20-Unnamed_0

Paper: PMC11688263
